Paper: PMC12833344
Gene lists read by software from the paper's tables and supplementary files (Rummagene). Names were converted to human gene symbols, whatever the organism studied; row order is not kept.

Column: Table3.xlsx-Sheet1-Reported_genes_related_to_irAEs_immune-related_adverse_events_in_the_literature
Genes (29): CTSW, LCP1, LY9, CCL5, FCMR, KIR3DL2, HLA-DQA2, GPR174, SLFN5, TRIM38, CD96, BTLA, ADPGK, CD27, CCR7, CST7, STAP1, SH2D1A, PTPRCAP, TESPA1, CRTAM, GZMK, PLA2G2D, IL12B, TCL1A, TIGIT, SLC46A2, CD8A, GPR18

Column: Table4.xlsx-ES_group_DEGs-DEGs_between_High-_and_Low-ES_groups
Genes (1053): PSMB8, PRKCQ, FPR2, XCR1, CYBB, KLHDC7B, FAM107A, ACAP1, COMP, CYP1B1, PSCA, SIGLEC10, RSPO1, SAMHD1, SNX10, AKR1C3, TPSAB1, S100P, TSPAN1, GZMH, ADSS1, CX3CR1, SCIMP, SOCS1, FXYD4, BIN2, FFAR4, GNG8, KCNAB2, C3, TGM3, WNT2, NUGGC, CHGB, GIMAP6, APOH, AIM2, HLA-DOB, TAP2, MCOLN2, TMEM150B, CCL5, RHCG, GLIPR2, LYZ, CD22, ITGBL1, INMT, DDX60, DUSP2, CLEC7A, HAAO, CCDC69, VCAM1, GIMAP5, DCSTAMP, VIM, SIGLEC9, EVI2B, NAAA, ADAMDEC1, TIGIT, CH25H, PDCD1, PIK3CD, TRAT1, CYSLTR2, STAT5A, XAF1, TBC1D10C, LHFPL2, SPRR2A, GPR174, HBB, JAKMIP1, GPA33, ZNF486, MMP10, COL6A5, BTLA, TRPV2, CLEC12A, LMO3, IGFBP2, WARS1, FCGR1A, MAP4K1, CHI3L2, HLA-B, LILRB2, BIRC3, TNFAIP3, ADH1B, IPCEF1, FCER1G, TMEM130, FST, SLAMF8, CMKLR1, FGR, DOCK2, MMRN1, USP9Y, HSH2D, KRT6B, ADAM19, AIF1, SERPING1, SLC15A3, SLC9A9, SFTPD, CYTH4, GPR65, SLC13A5, C2, CELF2, TLR3, SIGLEC11, APOC1, PLCL2, ABCB1, BCL2A1, ANKRD33B, LAMP3, LY96, KRT13, IL34, ART4, SERPINB2, B4GALNT4, RAB42, DQX1, TRAF3IP3, IL12RB1, FBP1, TRIM22, ARTN, PSTPIP1, PLXNC1, IFFO1, CHIT1, LIMD2, TLR10, CKMT1B, JSRP1, HLA-DQB1, SACK1A, CSF1R, SPI1, TSPAN32, TREML1, TRIM29, SH2D1A, EOLA1, SERPINB7, FCRL2, NLRC4, HCLS1, TNFAIP2, ID1, SFTPC, PRG4, SASH3, GIMAP1, KCNK13, CADM3, ESR1, MS4A4A, CALML3, NLRP3, FGA, PLA2G2D, RUNX3, FOXP3, C5AR1, MYBPH, CCL3, IFI27, LIPM, IL4I1, GBP5, HLA-C, PTAFR, CCL22, GZMM, ALDH3A1, CSF2RA, CD79B, CCL2, CD27, SRXN1, MSMB, ACY3, CCL21, SPRR3, CD209, MAP1LC3C, SERPINB4, CD8B, GHRL, SYNPO2, GZMK, CLEC2D, CMPK2, COLEC12, PRF1, CD70, ZNF831, CD300C, NRROS, TM6SF1, ZBED2, CD163, KLK13, FCGR2A, SLAMF1, CLNK, FCGR2C, N4BP2L1, EMB, ISLR, MRC1, IFI44L, FGD3, CPED1, CXCL10, AXL, HLA-A, ZBTB32, IFNG, THEMIS2, APOE, ANKRD22, SOX15, CD6, HHLA2, THEMIS, PTPN22, BCL2L10, CD200R1, FCRL1, HK3, CYSLTR1, BATF3, STAT4, P2RY10, ADORA3, ETV7, TLR4, MS4A1, CPNE5, LTB, TAGAP, JAK2, ZFY, CD1E, CASS4, GPR15, SYNE1, FCRL5, LY86, IDO1, NFAM1, GBP3, GIMAP8, CXCL12, LPXN, CD40, TDRD6, DPT, CXCL13, KLRC1, PRKCB, HLA-DMA, NCR3, LRRC31, TBX21, ADAM8, PPARGC1A, CCL23, RENBP, CORO1A, PTCRA, SLC7A7, RHOH, RCSD1, BLK, CD8A, CKMT1A, CLIC2, PTPN7, EOMES, FAM110C, PLAAT4, STX11, ITGAL, CD226, LY75, CYP4F3, KLK12, HERC5, PI16, CD74, PTHLH, HAMP, IL16, CARD16, GATA3, GAS7, LAT2, HVCN1, KLRB1, PLA2G7, CD207, CSF2RB, SCN7A, PRAM1, LCK, STAP1, CD247, GIMAP2, VAMP5, CD52, RASGRP3, ST8SIA4, DOCK8, IFIT2, TNFSF8, CRLF1, RTN1, RGS18, STAC3, RTP4, FOLR2, IFIT3, ADAP2, CLEC4D, INPP5D, GZMB, TFEC, DPYD, TNFSF10, SH2D2A, DSG3, PLA2G2A, CLEC4E, XIRP1, OASL, GNG7, FDCSP, APOL3, IRF4, LILRB1, CD3E, TNFRSF17, EDAR, BST2, EBI3, GIMAP4, PVALB, UBD, KRT14, GNLY, CXCR4, GIMAP7, FAS, CD83, CD1C, B3GAT1, SIGLEC7, UBA7, MPP1, DOCK11, FAM78A, TNFRSF4, ABI3BP, SIGLEC8, FAM216B, BHLHE41, SACK1F, APOBR, S1PR4, SLA, ITK, IL15, CLDN10, CEACAM21, CR2, CD3G, AKAP14, MEI1, GPR25, CASP1, SMTNL1, BTN3A2, WDR72, SLFN12L, ITPRIPL1, GPR183, CR1, FMNL1, CSF2, TLR1, PKP1, PNOC, LAG3, BST1, HLA-E, FMO2, RGS1, TRABD2A, LAP3, ZBP1, OMD, PLA2G4C, CTSS, TNFRSF14, NIBAN3, HLA-DQA1, KRT17, PIK3CG, LST1, SPOCK2, NCKAP1L, BHLHE22, LDLRAD4, KIF25, TNFRSF13C, LAX1, ROR1, POU2AF1, KLK6, IRF1, CCL4, RASGRP1, PIK3R5, FPR3, AMPD1, TLR8, SRGN, TMEM119, ENTPD2, TCL1A, SIT1, OLFML1, FLVCR2, RRAD, FGL2, CREG2, CRYBB1, DPP4, RSAD2, FGL1, CTSH, C3AR1, COTL1, CCL7, HLA-DQA2, JAK3, KLK8, BTK, TMEM52B, TNF, FSTL4, B2M, TNFRSF13B, HPGDS, ERAP2, PTK6, WAS, P2RX5, CYP4F11, DCN, RARRES1, IL2RB, MAL, SLC2A6, APOBEC3G, CCR4, CD4, GZMA, CXCR6, VNN2, BATF2, MT-CYB, AKR1C1, TRANK1, FCRLA, NKG7, TRIM55, LILRB3, ATP10A, RASSF4, SLC2A1, MAGEA3, CFP, RAB39B, CEACAM4, GBP4, FCGR2B, CILP, FXYD3, APOBEC3D, GPR171, CLEC10A, CIBAR2, NLRC5, CCL13, LCP1, GRAP2, MS4A7, KLRD1, LRRC25, HDX, CYFIP2, OSCAR, AOAH, GPSM3, TMSB4Y, CASP10, PILRA, C1orf56, RAB33A, THBS4, FERMT3, GPX2, SLC1A3, IGSF6, C7, ABI3, TPSB2, SLFN11, SELL, CD19, SPIB, CST7, DAPP1, HERC6, SERINC2, PDE6G, TMIGD2, BPIFA2, IL7, MFAP4, LILRA6, PPP2R2C, CCL3L3, HSD11B1, PIGR, P2RX1, KIRREL2, CPA3, DTHD1, CD84, TMEM156, ITM2A, MUC5B, MYO1G, APBB1IP, SLC39A8, SIRPB2, CD33, GPR84, LAIR1, PRR33, SERPINB3, PCED1B, IL21R, CRTAM, ANXA6, MS4A14, HAP1, GBP1, OAS2, IFIT1, SELPLG, HAPLN3, ARHGAP30, RAC2, C1orf21, TCN1, PADI2, PLEKHO2, ZAP70, AKR1B15, ITGB7, NLRC3, ITIH5, TPSD1, GPR34, RCOR2, SIRPA, MX1, IL18R1, SERPINB5, HLA-DMB, SHISA3, IFIT5, LCP2, DNAJC5B, GFI1, PLA1A, SLC34A2, KIAA0319, FCN1, SLC7A11, CPVL, HES2, SUCNR1, IL17REL, STAT1, TXK, KCNJ5, CD48, LILRB5, SH3BGRL, CD5, CTSO, LY9, FLI1, LRRC15, CA12, CD1B, RASGRP2, CD28, IL27RA, TLR2, KRT6A, CLEC17A, TREM2, SAMSN1, CIITA, SLC8A1, TNFSF4, HLA-DOA, MYBPC2, SIGLEC6, ATP8B4, CD72, RAET1G, ITGAX, ARHGEF6, SLCO2B1, PADI1, PATL2, SP140, TFF1, ABCD2, CD86, PDE4B, MPEG1, SOWAHD, MAN1A1, IRAG2, IL15RA, ARHGAP25, SNX20, RUFY4, SECTM1, PLCB2, GABRA3, RBP5, ANGPTL1, PLEK, SELP, KMO, HLA-DQB2, ITGA4, CD37, RNASE6, CHRDL1, NAPSA, CABYR, TNFSF13B, CTLA4, FABP3, PYHIN1, C1orf198, GPR68, LRRN3, RASAL3, KLK5, FCER2, CCR7, DERL3, TMEM59L, AGR2, CYRIA, VSIG4, DIO1, INHA, ACKR1, SLC6A8, S100B, IKZF1, PRELP, SIRPB1, CRLF2, CD2, ITGAM, TNFRSF1B, SFTPA2, IL18RAP, C19orf38, CD53, AHNAK2, BCL2L14, OLR1, IL10, PARP14, EPSTI1, CD1A, LILRA5, KCNMB1, IL2RA, VPREB3, ARHGAP15, SLFN12, SLITRK6, CD40LG, TSC22D3, OSGIN1, LIPA, KCNJ10, TYROBP, SLAMF6, CXCL11, KRT16, ZNF366, A2M, RNASE2, LAMA3, WFDC10B, DOK3, EIF1AY, ETS1, PTGDS, S100A7, BANK1, KHDRBS2, C11orf21, CSF1, LILRA1, DOK2, TRIM7, CCR1, AKR7A3, ZNF85, CCR8, KIR2DL4, LGALS9, GDF10, IRF8, KLRG1, IL2RG, MGP, BTN3A3, MMP25, UBASH3A, ANKRD44, IL18BP, HLA-DPA1, CD244, FNBP1, MUC5AC, GPR132, GFRA1, PTGER2, AGER, ACP5, BCO1, ARHGDIB, FRZB, GAB3, SIGLEC1, CX3CL1, DOCK10, DDO, IFI35, NXPH4, CHI3L1, AGAP2, FASLG, IFI44, PARVG, SSTR2, ICAM2, CLIC5, VAV1, SPNS3, OLFM4, HLA-DRB1, BNC1, CTSW, HLA-DRA, CD300LF, ARHGAP9, CXCR3, AKNA, ROS1, XCL2, DNASE2B, HLA-G, RHOV, CCR5, LILRA4, ARHGEF4, SLCO2A1, GLIPR1, PITX2, CCRL2, PLA2G4A, ARHGAP31, FMO3, NCF1, CXCL14, CD1D, GGTLC1, ICOS, SH2B3, ITGB2, DRAM1, IKZF3, FCER1A, ZEB2, FUT7, PAX5, WIPF1, CAMK4, INSL3, RASSF2, FYN, CD69, KCNA3, SERPINB9, HCK, ZNF703, LRATD1, NFATC2, AKR1B10, PPP1R16B, APOL4, KBTBD8, CD274, FCRL6, POU2F2, PREX1, SH2D1B, MICB, KRT5, EVI2A, SUSD3, P2RY14, LGALS7B, LILRB4, P2RX7, C1QTNF3, LTA, CLCA2, AKR1C2, UTY, SFTPA1, SKAP1, CHRNA1, CCR2, TGM2, SFRP4, COL6A6, MMP12, MYO7A, TRAF1, HS3ST2, WDFY4, GAPT, COL8A2, LYL1, TESPA1, FCRL3, PARP15, TNFRSF9, MARCO, GMFG, PCSK1, PLD4, CCL18, CASP5, FGD2, HCST, TAP1, PIK3C2G, ICAM1, IL7R, SPN, PSMB10, IL24, CCL19, AKAP5, MILR1, TIMD4, MMP9, RGS10, ZNF671, MMP19, PRSS3, FPR1, CTSG, HTRA4, OGN, IGLL5, RGL1, BATF, ZNF683, CLECL1, ACSL5, CD80, CLEC5A, AQP9, LSP1, P2RY13, GYPC, PI3, NR1H3, LRRK2, TXNIP, IL32, CD79A, REN, NMB, ADAMTS8, PAG1, MS4A2, EXOC3L4, UBE2L6, TMEM176A, SLC15A1, IQGAP2, SPRR1A, PTPRO, CASQ2, MSR1, CD7, GPR82, CFB, F13A1, BMP3, NEFL, MOXD1, SCML4, PLEKHO1, CD14, GPR141, MFNG, CCDC170, CD180, C1orf74, TMEM176B, NCF4, FLT3LG, ICAM3, LGALS2, DBH, SERPINA1, CXXC1, BTN3A1, SLAMF7, APOBEC3H, C16orf54, CD96, DPEP2, SIGLEC14, PDCD1LG2, DDC, TMOD1, KDM5D, DDX3Y, GBP2, P2RY12, PSMB9, RPS4Y1, NTS, BTN2A2, CXCL9, PIM2, PGLYRP3, HDC, HLA-DRB5, LRRN4, BCAS1, CCL17, LAPTM5, GNG2, CD38, ANXA10, CD3D, TMC8, MZB1, TMEM229B, MYO1F, APOL6, ZC3H12D, CPB2, CCL8, NPW, MNDA, EPYC, CD300A, CERKL, EMP3, PTPRC, GATA5, UPK1B, FCGR3A, SAMD9L, CLDN18, ALOX5AP, CCL11, MEF2C, NCF2, PTGER4, IL10RA, SIRPG, HLA-F, CLEC4A, IL22RA2, TNFRSF8, PIK3R6, HLA-DPB1, CTSK, ADH1C, HAVCR2, P2RY8, ALOX5, PIK3AP1, KLHL6, CYTIP, IFIH1, TIPE2, DUSP26, SLA2, C1orf216, FBLN2, KLRK1, ST6GALNAC1, ATP6V0D2, DEFB1, VGF, CYP27A1, GNGT2, MS4A6A, TLR7, MATK, PTPRN, GPR18

Column: Table5.xlsx-Sheet1-The_correlation_between_the_expression_levels_of_565_overlapping_DEGs_and_30_irAE_genes_reported_in_the_literature
Genes (18): CD8A, BTLA, CD27, CRTAM, LCP1, PLA2G2D, CST7, CCR7, CD96, GPR174, CCL5, SH2D1A, HLA-DQA2, GPR18, TIGIT, GZMK, LY9, STAP1

Column: Table5.xlsx-Sheet1-Unnamed_1
Genes (132): CD4, CD79A, SPN, CD53, LAIR1, KLRB1, LAPTM5, LILRB2, MYO1F, TAGAP, TFEC, HAVCR2, BIN2, CD22, HLA-DRA, DOK2, CD300C, GAPT, FGD2, GIMAP5, NCF1, IKZF1, MNDA, GIMAP2, GPR65, IL12RB1, P2RY13, BTK, GIMAP7, APOL3, TBX21, IGSF6, FLI1, EVI2B, CD40LG, IGLL5, RASGRP2, LILRB1, CCR1, SCIMP, ITGB2, TIPE2, SPI1, FOXP3, FGR, EVI2A, GZMH, CD37, RCSD1, C3AR1, CXCL13, PTPRC, GIMAP1, LRRC25, PIK3R5, HLA-DQA1, SLCO2B1, SH2B3, CLEC10A, TRPV2, ITGAL, CD69, NKG7, MZB1, GMFG, DOCK8, NFAM1, ITGAM, PLEKHO2, IRF8, CD33, SLA, P2RX1, PRF1, FERMT3, ARHGAP30, SLC7A7, FGL2, HLA-DPA1, HLA-DMB, SAMHD1, CD19, WAS, SASH3, FCRL6, CD244, CTSS, GIMAP4, CD52, TLR8, FCGR1A, PLEK, MPEG1, CSF2RB, HLA-DQB2, VPREB3, ADAMDEC1, PRKCB, SIGLEC9, ANKRD44, ABI3, SIGLEC7, TNFRSF1B, IL10RA, SELPLG, FCRL5, CLEC4A, PPP1R16B, DOCK2, ARHGEF6, HCST, GNGT2, NCKAP1L, CMKLR1, KLRD1, C16orf54, POU2AF1, LPXN, TBC1D10C, GBP4, APBB1IP, ARHGAP25, CYBB, PIK3CG, FCER1G, DERL3, IL16, AIF1, CD86, KLHL6, UBD, GIMAP6
